Paper: PMC10035269
Gene lists read by software from the paper's tables and supplementary files (Rummagene). Names were converted to human gene symbols, whatever the organism studied; row order is not kept.

Column: 12906_2023_Article_3915.nxml--Symbol
Caption: candidate targets against lung cancer. Some of the target information is shown in Table **3**  Degree of core regulatory genes analyzed by CytoscapeTP53AKT1MYCCASP3EGFRCCND1VEGFAJUNESR1MAPK8MAPK1ERBB2EGFPTGS2CXCL8TNFMMP9BCL2L1ARMMP2
Genes (20): AR, BCL2L1, CCND1, MAPK1, MMP9, EGF, ESR1, PTGS2, CXCL8, CASP3, TNF, MYC, AKT1, VEGFA, EGFR, JUN, TP53, MAPK8, ERBB2, MMP2
